Source: Rummagene, which extracts columns of genes from supplementary tables. Genes are given as human symbols even where the study used another organism, and not in the table's order.

Genes (8): EPO IL15 IL2 IL3 IL4 IL5 KITLG TPO
Column: 1753-6561-9-S2-S1.nxml--Symbol
Caption: neutrophils include SCF (KIT ligand) growth factor, TPO (cytokine), G-CSF (growth factor), IL-3 (interleukin), IL-**5**  Genes associated with haematopoiesis and that could play a role in neutrophil count in chronic benign neutropeniaEPOG-CSFGM-CSFIL-15IL-2IL-3IL-4IL-5II.-7M-CSFSCFTPO

Paper: PMC4332021
